Paper: PMC12627312 (part 1 of 2)
Gene lists read by software from the paper's tables and supplementary files (Rummagene). Names were converted to human gene symbols, whatever the organism studied; row order is not kept.

Column: 12672_2025_3927_MOESM2_ESM.xlsx-Supplementary_Table_S1-Mitochondrial-related_Genes_n_2030
Genes (1985): ABHD11, MTFR1L, VPS35, NFS1, DYNLT1, DAP3, PARG, NOS3, NUDT1, MICOS10, STOX1, SLC34A1, GABPA, TARDBP, POLDIP2, PITRM1, DND1, HSPA13, IFI27L2, ATXN3, DNAJC30, VAT1, BRD8, PDCD5, PC, HCLS1, ATP5PO, COA4, GUK1, NAXD, DCTPP1, NDUFA3, STOML2, HK1, PTGES2, PDK4, ETFBKMT, NME6, MRPS21, ACOD1, ACACB, PRODH2, GARS1, IFI27, BOLA3, MRPL51, AGTPBP1, TMEM126B, MIMS1, TRMT10C, TOMM20L, CYCS, CHPT1, PARS2, SLC25A19, CTNS, UCP3, NRF1, ATG5, L2HGDH, MAPK3, BAX, SLC25A46, TPPP, COX7A1, WDR81, MRPL49, SACS, HIGD2A, SYNJ2BP, ATP5F1B, MICU3, BRINP3, CBR3, ANK2, TRAF3, YARS2, GOLPH3, PDHA2, UQCR11, ATP5MF, ACOT2, CAPN2, OSGEPL1, SDHAF4, MRPS26, KYNU, PUS10, RIDA, MIGA1, AGMAT, DDIT4, NDUFA6, AGTR2, IFIH1, CIDEA, HDAC3, THNSL1, IDI1, SLIRP, FBXW7, SLC27A3, SMIM20, SLC25A3, IRF7, TGM2, PLA2G4F, HMGCS2, BCL2A1, OGG1, NDUFB10, SLC25A24, MLYCD, SLC2A4, ERN1, HAP1, HIBADH, SUCLA2, RXRA, SPATA7, ME2, TXNIP, GLS2, QTRT1, TRMT61B, AGPAT5, MYH14, RRM2B, NAPG, TOP3A, RAB32, OXA1L, MRPL57, CABS1, TOMM7, RAB24, CHCHD3, MTRES1, PRMT6, HSPA1A, MRPL3, ATP5F1C, AKAP10, PREPL, PLSCR3, STOM, ATP5MK, CCM2, TRUB1, PDP2, ATP23, SLC25A13, TOMM22, GSTP1, OPRD1, ATP5MC3, NOX4, ACAA2, PDSS1, AP3B1, MCU, RAB29, TRIAP1, CYP11B1, GUF1, IFI6, TFB2M, PET117, CFAP91, IKBKE, SPATA18, MT-ND1, OTC, CAMKMT, HOGA1, IDH2, TIMM10B, MRPL18, LIAS, SHC1, TBK1, MICU1, MRPL54, PDK1, ACE2, CASP3, NRGN, MAPK11, SIRT4, DHX36, MEF2C, MT-CYB, CISD1, TIMM44, IDH3B, TERT, USP48, LYPLAL1, GPAM, CAT, CCAR2, TIMM21, ATP7A, LYRM1, NDUFB4, NOX1, PLEKHN1, ACSM3, DGLUCY, ERAL1, EPHX2, PPP1R15A, TMEM71, FECH, SIAH3, COQ3, ABL1, GPX4, UCP1, ENOSF1, SUPV3L1, SLC25A21, SARM1, SFXN1, SLC25A31, FOXO3, PPM1E, GFER, MACC1, G0S2, HARS2, PRKAG2, PAM16, PCTP, ACSL5, ATP5F1A, PDK3, CHCHD2, GPT2, NLN, AMACR, PDP1, HPS4, SLC25A18, COQ7, LACTB, CLIC1, MRPL4, SPIRE1, GSTZ1, MCEE, DCAF8, MTERF2, NPEPPS, RAB40AL, STAT2, KIFBP, SLC25A30, FASN, LAP3, UQCRC2, ETNPPL, PRORP, ALDH1B1, RMDN2, NUDT19, NIPSNAP1, AGBL4, SLC25A35, NDUFV2, DDAH2, ATG13, CAPN1, PLAUR, SLC25A2, ETFB, ATP2A1, CYP27B1, TRMT10A, ARMCX3, P2RY12, PNPO, SCCPDH, ARAF, SLC25A32, KGD4, EXD2, PDK2, WDR26, ADAP2, TIMM29, TEX10, COQ10B, COX18, UQCRFS1, NME1, TMEM14A, ATG14, POLRMT, GFM2, XRCC3, ATP5IF1, NDUFAF6, ISCU, MRPL14, UQCC3, WIPI2, NUDT13, AGK, ACAT1, PI4K2A, BLOC1S1, ADCK1, MCL1, MTHFD2L, COA3, NDUFAB1, HEBP2, ATPAF2, ABLIM3, POLR1G, FTMT, MRPL11, HARS1, MYH7, CMPK2, PARL, PANK2, FASTKD3, ABCB6, KYAT3, ATG2A, SGK1, BCKDHA, CYBA, HSPA9, CNR1, BCLAF3, HAO2, NDUFA13, ALDH7A1, SPAST, AQP8, NFU1, AHCYL1, PLD6, SHMT2, VCP, ABAT, MTCH2, COXFA4, NDUFS1, DEGS1, DBI, ABHD5, MARCHF5, SARS2, MAN2A1, RAC2, SNN, UBE2L3, BNIP3L, NME3, METAP1D, FTH1, PSMB4, HADHB, PPP2R3C, HSD17B12, VDAC1, TCL1A, BAG4, ATP5PF, LMAN1, HMGA1, GPN1, RTL10, SAE1, BCKDHB, NDUFS4, TRMU, SMURF1, GLRX5, RAF1, POU5F1B, HMGCL, CEP89, NOL3, MICOS13, HSD17B10, USP30, PEMT, CDS2, GJA1, CPOX, SDHAF3, HSPA1L, HAGH, FDX2, CISD2, HAUS3, DIMT1, UQCRHL, BCAT1, OPA3, MRPS22, SLC11A2, AGPAT4, SREBF2, CCN6, ABCB10, STING1, UBA52, MPV17L2, BCL2L10, FLCN, ATAD3B, GSK3B, CYC1, HS1BP3, C1QBP, CAPRIN2, PFDN4, YWHAH, NUBPL, DNAJC15, SP1, STXBP1, CAV3, C19orf12, CHCHD10, GK, CYP2D7, LRRC10, MT-ND4L, RANBP2, MRPL22, CYP24A1, PSEN2, POLG, SHARPIN, ECHDC3, HK2, MICALL2, LETMD1, CROT, TP53, SDHAF1, MIPEP, SIRT5, NDUFS7, CREB3L4, PDPN, CCDC127, ALAS1, ACOT12, MIEF2, ANGEL2, RNASEH1, MUL1, MIMS2, LETM1, COA7, HRK, SLC30A9, RUMY1, COX6A2, FXN, MRPL23, PRKCD, RNASEL, GOT2, HPDL, RHBDD1, MCAT, PRKCA, DIABLO, C5orf63, AZIN2, ARIH2, NAIF1, PPARGC1B, COX8C, MGST3, HYKK, UBIAD1, PCK1, MTARC1, SUOX, NR3C1, ELAC2, PHYH, CIDEB, MT-CO3, COQ8A, CAMK4, PIN1, ACP6, SH3BP5, DNM1, GLYATL2, CLPX, ISCA2, MRPS17, SLC25A52, UROS, CYP1B1, AGXT, MACROD1, SERHL2, MRPL47, MRPS2, FZD9, TUFM, CHDH, GPS2, GSR, BMF, PLGRKT, SARDH, SDS, PRKAA2, PAGE4, AADAT, MDH2, BLOC1S2, ENDOG, CPT1C, TH, NFKB1, PDHX, BCL2L2, MTERF4, TOMM20, LIG1, PDHA1, AGXT2, NUDT2, COX5B, THOP1, MICU2, MRPS10, STMP1, MRPL35, SLC25A44, GHITM, CRTC3, MYG1, ABCE1, OXSM, PECR, FDX1, ARL6IP5, SLC25A4, SOX10, HSP90AA1, SNAP23, TMEM14C, PTPN1, WARS2, VPS13C, CPT1A, ACAD11, PLA2G4A, COX17, SLC25A45, SDHC, SCP2, KARS1, ATG9A, IDH1, ECHDC1, MRPL1, ASS1, ACAD9, VPS13D, THG1L, TRIM14, MRPS23, DIP2A, KAT2A, FAHD2A, MRPS18B, PGS1, SLC44A1, RNASET2, PRELID3A, CTSK, TSC2, MRPL46, GNE, LIPF, BCL2L13, SIRT3, IDH3A, CAMKK2, ALDH18A1, ZMIZ2, TIMM17A, E2F1, CRYAB, OXLD1, DISC1, NDUFAF4, TIMM8A, TMEM126A, ATP5F1D, TIMCC, HIF3A, PEX5, HKDC1, MCCD1, CEBPZOS, NCOA1, MMP1, AKT1, MRPL42, MPV17, GPD2, FASTKD4, PTPN11, DLD, ZFYVE1, DCXR, PRELID1, ACO1, ARMC1, COQ8B, NLRP5, GRAMD4, CLU, MRPL39, SSBP1, PAK5, RFK, AK4, POLB, MRPL21, IMMP2L, MRPL12, ARG1, HK3, ACSF2, MMAB, DUT, MRPS30, SLC9B2, ABCB7, PRKAB2, MCUB, PRKACA, SLC25A22, ABCG1, SLC9A1, FDXR, NOS1, MTO1, ATF2, GLYAT, NFKB2, TMEM186, C9orf72, MLLT11, AMMECR1, PYURF, SLC25A29, PM20D1, MTRFR, ADH5, COA8, FUNDC1, PRXL2A, ERBB4, COX6B2, MTHFD1, BCL2L1, WDR93, MTERF3, CREB1, FASTKD1, PTRH2, RNF31, MAIP1, RHOT2, HTATIP2, CRYZ, ACTR10, PTGR3, PISD, UQCR10, MRPL37, NDUFB2, CASP4, MRPL52, TYMP, SESN2, CLIC4, P2RY1, TOP1MT, ACCS, COMT, CYP1A1, DBT, VRK2, TYMS, NDUFV1, ADPRS, MTX3, BSG, NT5DC2, IAPP, CDK5RAP1, FGR, GLS, ZDHHC6, COX6B1, DUSP21, ARMS2, YWHAB, AFG2A, RB1, PUS1, FZD5, DNAJC4, SLC25A20, TIMM50, PDPR, PRKAG1, DMGDH, BNIP3, STARD13, EPAS1, SNPH, COX10, NDUFAF2, MAPK8, SLC2A1, BDNF, TFB1M, HSPE1, NEFL, C10orf88, TMX2, CALM3, CHCHD6, RAD51, YRDC, VDAC2, ALKBH1, TMEM135, GGCT, IFIT3, RNF186, COX4I1, ISOC2, METTL15, PHYKPL, SLC25A5, AIM2, MRPS24, BTD, FARS2, C15orf62, POLQ, SDHAF2, SRC, MX1, TMEM177, CDC37, PRKAA1, MAFF, VASN, ADCK5, MARS2, DMPK, SIRT7, NDUFC1, LDHAL6B, MAP2K2, COX14, AUH, NDUFS8, WDR45B, IBA57, DARS2, SNCA, ATG12, DOK7, S1PR4, CYP11A1, EARS2, ATG3, APOOL, ARMCX2, PPTC7, CYP2D6, NDUFA5, NDUFS6, ATAD3A, CHCHD1, MRPL2, NMNAT2, RELA, SUCLG2, RCC1L, MYEF2, HSD17B8, ETHE1, METTL5, OXCT1, PARK7, SLC25A26, TNRC18, HIVEP1, DCN, NIPSNAP3B, MID1IP1, OXR1, MAPK10, CCL27, NSUN3, DTYMK, PCCB, RPS6KA6, SLC25A16, ASPNAT, ETFA, NDUFC2-KCTD14, DNM2, NAXE, SPHKAP, MTRF1, GIMAP8, BCL2, CS, COX5A, ARSB, MCUR1, TSTD1, DMAC2, FANCG, TOMM40, GCLM, CYP27C1, C10orf67, MTFMT, OGT, SOX4, MCCC1, HTT, HELZ2, LDHB, SIRT2, WDR35, HTRA2, ALKBH3, UXT, DLAT, CYP11B2, BHLHA15, TNFRSF1A, BAD, OPA1, CLN8, HIGD2B, PDE2A, TRAF3IP3, MRPL17, HSDL2, COA5, GTPBP3, AKAP8, TRAF6, ATP5MJ, MRPL41, PLIN5, PERM1, GLRX2, RAB5IF, NME2, NDUFB8, COL7A1, CBR4, UQCRC1, TP53BP2, MMP9, SPG7, MRM2, FIBP, COX15, GDAP1, NTHL1, DNLZ, NDUFB3, HIGD1B, GCSH, GLYCTK, NDUFB11, JTB, PPP1CC, FEZ1, TST, PIF1, CREBZF, NGB, MRPL20, ZDHHC8, UQCRB, ZBED3, PSEN1, NMNAT3, BAG3, RAB11FIP3, HLCS, NRP1, ADHFE1, TMEM102, PRELID3B, AMBRA1, NGDN, PPARGC1A, TMLHE, HIP1R, DNAJC5, PPA2, AKR1B10, PPP2R1A, MTLN, ATP5MG, SLC8A1, PIP5KL1, MRPL9, LRPPRC, SLC25A15, PMPCB, LRRK1, DNMT1, RECQL4, ATP7B, HSPA4, REXO2, DUS2, BAG5, G6PD, UBA1, DDHD2, PRIMPOL, FKBP10, PLPBP, NRDC, ATP5ME, PHB2, LYRM2, HCFC1, ACOT1, CHCHD5, DHX32, ETFRF1, MARK1, YWHAG, NR4A1, UQCRQ, PARP9, PABPC5, NUDT8, NDUFA10, STARD3, YWHAZ, ELAVL1, PRDX2, NDUFS5, MRPS12, RAB38, CASP14, MOBP, STAP1, RPS3, SPNS1, DHRS4, MYL10, CREBBP, GCK, MT-ND4, CGAS, NDUFV3, GYG1, ILF3, LONP1, HSP90AB1, AVP, CDK5, SLC22A5, NGRN, MRM1, ELK3, CA5B, IRF3, CDK1, NDUFAF8, ACADSB, BCO2, MLXIP, NDUFA2, ACADM, MAP1LC3A, TRIT1, PCK2, GTPBP8, COMTD1, DHODH, SLC25A14, ANKRD37, ALOX12, SDHD, TSPO, ATPAF1, GIT1, PRODH, FASTKD5, LTAP1, NADK2, MTCH1, NIT1, PRKN, MRPS18C, TIGAR, MTUS1, TRIM39, SFXN2, PPP1R13B, AKT2, SLC25A28, EFHD1, MYOC, ABCB8, QDPR, SPATA20, COASY, ACE, MRPS33, HSD3B2, UNG, IQCN, CASP8AP2, FOXO1, IL1B, NCBP1, RAP1GDS1, ACAT2, DMAC2L, ERCC6L2, ACSL6, PPIF, RNF185, COQ5, ARRB2, TRAP1, PTCD3, ACBD3, GABARAPL1, CSKMT, LETM2, SORD, HADHA, MRPS16, JUN, TBL1XR1, RDH14, YWHAQ, TFDP2, PID1, IMMT, PLA2G2A, MT-ND2, TDRD7, GPER1, PPRC1, AURKAIP1, IDE, C15orf61, CYP27A1, ALDH9A1, CMC1, MRPL44, ARMCX6, COQ9, TUSC2, ACSM1, MRPS31, SDHB, SLC44A2, GLYATL3, ARG2, PEX11B, USP15, DNAJC19, PPM1K, INF2, ATAD3C, COX11, GCAT, ACSBG2, TMEM8B, CASQ1, GRPEL2, NMT1, GZMB, MRPL15, MAP1LC3B, CCK, NDUFB9, AKR7A2, NIF3L1, MRPL34, DHRS1, BBOX1, CYB5R1, SLIT3, ANTKMT, FASTK, NDUFA9, PRELID2, CHD9, SFXN4, PRDX3, SLC25A11, SFXN5, MXD1, LEPROT, SPATA19, SIRT1, TXNRD3, MAP1S, GSK3A, PNKD, HTD2, MTFR2, NEB, TLR7, FMC1, CFAP410, BAP1, BCAP31, COX7B2, ACSM5, NCSTN, MRPS25, MYO19, LYRM4, MAPK1, AKAP1, CCNB1, MPG, DNAJA1, SQOR, PPP2R2B, BECN1, COX7A2, ATG4D, TXNRD2, GK2, FABP1, TTC19, HUWE1, MAP2K1, NR1D1, ACACA, PLA2G6, MRPS6, SEPTIN4, GRHPR, MED1, FUNDC2, MEF2D, PERP, MMUT, SCO2, RHOU, UBL5, ACAA1, NDUFA1, RPUSD3, MARK2, ATG7, SLC25A53, BDH1, LIG3, POU5F1, OSBPL1A, GBA1, LGALS3, MRPL19, FNIP1, CXADR, TFDP1, CRTC2, GNRH1, GATC, SLC25A6, ATP5F1E, ALAS2, PRDX4, PCF11, UQCC4, CPT2, DNAJC11, COX6C, ALDH4A1, MRPL27, YWHAE, FKBP4, STARD7, MALSU1, HEMK1, MRPL40, SLC25A37, COQ2, HIGD1C, MPC1L, ARMCX1, COX19, IVD, HDHD5, CPT1B, MOAP1, CPNE3, DHRS2, METTL4, UBE2J2, MOCS1, NME4, LIPT1, PRSS35, COXFA4L3, CARS2, MRPL16, MGME1, PRKCE, RAB11FIP5, LRRK2, ARL2BP, GRPEL1, ACAD8, FH, URI1, MAPK9, XPNPEP3, MRPS28, SLC25A48, NSUN2, PCCA, LACTB2, TLR3, ANXA1, SUCLG1, RHOT1, PGR, MTARC2, RGS2, AK2, DHRS13, ATP13A2, ACOT9, VWA8, APEX1, OCIAD1, SDHA, PYCARD, DGAT2, EYA2, MTM1, TOMM34, HEATR1, TIMM17B, BNIP1, PTPMT1, PFDN2, MRPL13, NDUFA8, MFN2, NDUFB1, CARM1, TOMM70, TRAK1, ACSL4, TAMM41, ACOT11, MMADHC, CAPN10, ACSM4, DECR1, APH1A, SLC4A5, BID, FLAD1, THRSP, OCIAD2, SERAC1, AGTR1, MRPL30, MEF2A, NEU4, MAPK8IP1, RIGI, MTIF3, MPST, XPC, PRKAB1, NACC2, KMO, PSMD10, MRS2, MRPS35, MSRB2, MRPL32, NOCT, EP300, ATG2B, SLC25A43, ECHS1, STAR, ADCK2, MYCBP, BCS1L, MAPK14, ME1, ALDH6A1, GLYATL1B, GATM, CTSL, OGDH, PYCR1, WWOX, SYNE2, HADH, CYBB, MAP1LC3C, HINT2, TBL1X, SRI, PRDX6, PCBD2, CASP7, TIMM8B, MFN1, PNPLA8, HINT1, IARS2, PNPLA4, MTHFD2, DCPS, RBFA, HGF, DNAJC28, MTOR, GABPB1, ACSM6, MPC2, GLUD1, CMC2, NDUFAF5, SLC25A47, SFN, RB1CC1, DCK, TIMM13, TICAM1, ENY2, TMEM70, FAM185A, NDRG4, MRM3, TMEM11, CISD3, PPARA, JARID2, PINX1, LPIN1, RMDN3, FADS1, PTCD1, UQCC2, MRPS11, MAP1LC3B2, PYROXD2, ALB, BRI3BP, CNP, PICK1, C6orf136, OLFM4, MAPK12, MRPL24, ACO2, STYXL1, HSD17B4, COA6, OPTN, GRSF1, NUDT6, STK11, STX17, IGF1, LRRC59, SLC25A23, TUSC3, GNPAT, ATG9B, MTFP1, P4HA1, COA1, PMPCA, NOL7, SND1, TREM2, TRUB2, SLC25A27, DAO, GCKR, FBXO7, ABHD4, ACOT13, MX2, ACSF3, ALKBH7, SLC25A40, TRIM31, TMBIM6, CSNK2A2, ROMO1, TOMM6, MRPS7, SLC25A1, RACK1, VDAC3, COX16, TIMM10, TNFSF10, BBC3, FATE1, DHFR2, LDHD, KLK6, SOD1, ALDH3A2, ME3, D2HGDH, CYP2U1, METTL8, C11orf65, FUS, AFG1L, SLC25A36, TOMM40L, TCAIM, AMT, NUDT9, TCHP, PDHB, IL6, TLE6, UBC, FDPS, SPR, NDUFAF1, PTS, ATP5MC2, MIEF1, ACADL, NIPSNAP2, CERT1, NOS1AP, GPX1, ULK1, TIMM9, PTRH1, DEPP1, SH3GLB1, C14orf119, UBL4B, KLC2, PAICS, TFRC, COX8A, QRSL1, PET100, CYB5R3, IMMP1L, GTPBP6, AGPS, H6PD, DGUOK, CEBPA, HSD3B1, DELE1, LIPT2, HSPD1, MSRA, PPP2CB, ABHD10, MIGA2, CYP2E1, RNF5, SUGCT, PKM, PDF, IFI27L1, NDUFS2, PLA2G4C, CHCHD4, SLC25A51, OAS1, SPTLC2, CRLS1, VHL, HSDL1, COX20, NDUFB6, ACSM2A, RPIA, MTPAP, CASP9, BOK, AKT3, RTN4IP1, MRPL38, SMCP, NUDT5, MGST1, CTTN, ALDH5A1, SFXN3, PXMP4, MT-CO1, CALM1, ACOT7, HEBP1, GABARAP, MRPL53, IREB2, CAV2, NNT, COX7A2L, YJEFN3, SLC25A39, ATP5PB, CCDC51, SECISBP2, MRPL50, MRPS14, BAK1, ARID4B, TSPOAP1, PPOX, ESRRA, ASAH2, OXCT2, HIGD1A, ACSM2B, ARF5, FKBP8, VARS2, NOD2, TXN2, SLC25A12, ABCA9, FAHD1, LYRM9, SPRYD4, TSFM, NDUFAF7, GATD3, ABHD6, SQSTM1, CKMT1A, CA5A, NLRX1, MT-ND5, RMDN1, CCDC90B, HMGN5, HIF1A, RSAD2, CMC4, COXFA4L2, MTRF1L, MUTYH, TOMM5, TMEM143, HAX1, SLC22A4, DHFR, ASB9, RARS2, FLVCR1, GLYATL1, DAOA, PNPT1, PIGBOS1, ANXA6, MRPS5, TMPRSS2, MAVS, MT-ND3, MTIF2, AIFM3, COQ4, NT5M, MTG2, HDHD3, RPUSD4, ATP5MF-PTCD1, GATB, FAM110B, DDX21, ATP5PD, UQCC1, CLPP, CAMK2A, ALDH1L2, CHPF, BCL2L11, NARS2, SLC25A34, PARP1, CEND1, MCRIP2, BIK, ABHD8, CHCHD7, SLC25A33, EXOG, TRMT2B, NT5DC3, HSPA5, CKMT1B, NTSR1, KCNJ11, METTL17, NDUFAF3, GLUD2, TMEM205, RDH13, NOC3L, LYPLA1, DDX28, ETFDH, ACLY, SP140, PPP2CA, ATPSCKMT, IFIT2, MTHFD1L, NCOA6, ACSS3, MMAA, ZNF217, SLC19A3, MSRB3, SDR39U1, MRPL43, KANK2, CDC25C, TRMT5, DDIT3, MYOM2, CIBAR1, CYB5B, BCKDK, PUSL1, APEX2, COX4I2, RPS6KB1, TIMMDC1, RSAD1, FHIT, TAT, TRAK2, MRPS27, YKT6, ACSL3, NCOA2, MIX23, CRAT, MISO1, KYAT1, MT-ATP6, CARD19, TTN, HSCB, AARS1, UQCRH, YBEY, REEP1, MAPT, MPC1, PPP3CC, ECI1, GPAA1, NECTIN2, ECSIT, TIMM22, ACSL1, SETD9, ARGLU1, MTFR1, COQ6, MFF, CASP2, NDUFA11, CYRIB, TMEM14B, PRKAG3, UBB, TP63, ARL2, NIT2, RMND1, DYNLL1, GOT1, MRPL45, SAMM50, TXNRD1, TFAP4, SPART, CLYBL, SMIM8, CLPB, HSPA1B, TFAP2C, DHTKD1, RIPK1, ADCY10, NSUN4, IRGM, HJURP, MRPS9, PIN4, TFAM, PPP3CA, RNF41, MRPL48, SELENOO, COQ10A, DNM1L, TMEM65, LYRM7, AIFM1, TP73, FAM124B, SLC8B1, OAT, DNAJA3, MT-CO2, SLC35F6, PNKP, ABCG2, MGARP, MRPL10, ARMC10, ADAM28, MSTO1, ATP5MC1, SDSL, MAP1B, MT-ATP8, ABCD3, PTCD2, NIPSNAP3A, AFG3L2, NOA1, PLA2G4B, ISCA1, CASP1, FPGS, CAVIN1, MT-ND6, DLST, APOO, ZNF205, MRPS15, PACS2, PRDX5, PPP3R1, GK5, CYB5A, NENF, SLC27A1, SLC39A8, SMDT1, AK9, KCNJ8, TARS2, PGRMC1, FOXRED1, CHKB, TRNT1, PI4KB, ATAD1, USP36, TK2, PYCR2, QTRT2, SPHK2, ACBD6, ECH1, ELK1, VPS13A, SYBU, SLC25A42, ACAD10, EPHA4, QARS1, MDH1, NAMPT, AK3, MTG1, DHX30, OMA1, DNA2, BCAT2, ALDH1L1, SOD2, PDSS2, THEM5, ABCD1, TEFM, ECI2, THEM4, MRPL28, NAGS, C8orf82, RAB3A, MRPL33, ATCAY, NDUFB5, KRAS, MAOA, MRRF, HDAC6, DMAC1, VAMP1, MTERF1, SLC25A25, TRMT10B, TIMM23B, MRPS18A, CRTC1, FIS1, CASP8, GTPBP10, SLC3A1, DLGAP5, CIAPIN1, GPAT2, PXMP2, NDUFA7, SURF1, SLC8A3, PLN, NDUFA12, NCOR1, COX7C, GCDH, UBE2D3, GFM1, UQCC6, MTHFS, PDZD8, ATP5MGL, SLC25A41, POLG2, RAD51C, GADD45GIP1, MPV17L, OGDHL, FYN, TGS1, RNF122, ACADVL, ABCD2, DHRS7B, VPS11, GLUL, ZBTB6, HIBCH, XAF1, PHB1, DNM3, GABARAPL2, SREBF1, TP53AIP1, BRAT1, ALDH2, NDFIP2, FEN1, CLUH, CCR7, TIMM23, PTEN, HCCS, NOL6, COX7B, MRPL36, OXNAD1, ACADS, AKR1B15, NDUFB7, ADSS2, WIPI1, EHHADH, PGAM5, PPM1B, MTX1, UCP2, CPS1, BPHL, ACBD7, NDUFS3, C2orf69, CKMT2, LARS2, AIP, AIFM2, SCO1, STPG1, SNAP29, GLDC, ESR2, MECR, TDRKH, GSTK1, FAM162A, BLID, FBXL4, COX6A1, ABCF2, RPS27A, TRMT1, IDH3G, YME1L1, PINK1, PPP6C, WDR45, MRPS34, NBR1, HINT3, KIF1B, BOLA1, MAOB, NDUFC2, SMARCD3, MCCC2, PDE12, ADORA2A, DDHD1, TACO1, WASF1, CRY1, ACSS1, SLC25A10, PMAIP1, USP46, MRPL58, TWNK, ACSS2, RNF144B, CWC15, DDX6, MTX2, AASS, FOXK2, LYN, DUSP18, MMP2, ECHDC2, KDR, MRPL55, GTF3C4, DDX1, AARS2, FASTKD2, GLOD4, DCAKD, SLC25A38

Column: 12672_2025_3927_MOESM2_ESM.xlsx-Supplementary_Table_S2-1_955_DEGs_at_the_mRNA_level_between_tumor_and_normal_specimens
Genes (1940): TRIM15, SYNM, PI16, GNAO1, KCNJ3, TLX2, AMH, CST4, PLN, PAQR4, BIN1, SAA4, TENT5B, GLDC, CGB2, KLK12, INSL4, H2AC8, RNFT2, OR8G5, HOXC8, FABP6, IL37, CNGB1, H1-6, KRT6C, SLC6A17, OR14L1, ADM2, MAGEA9B, KRT78, SLC26A5, APOC1, GALNT15, TNS1, LGSN, CD79B, GTSE1, VSTM2A, H4C14, MAGEA10, BPIFB2, OR2B6, TUBA3E, ZNF280A, CACNA1H, SPINK7, ATP2B4, CDCA8, TMEM229A, H3C13, PTGS2, SPARCL1, IFI6, HAP1, RND1, ARHGEF25, PPP1R14D, KRT6B, CT83, LRRIQ4, MIOX, DNAI1, ASXL3, EBF1, SPMAP2, UGT2A1, C20orf141, COL2A1, MYT1, LRRTM1, DOC2A, SLITRK2, C20orf144, APOA2, DGKK, RNF150, LHX5, FOXM1, LRFN2, PM20D1, NCS1, FILIP1L, EPHA7, H4C4, PCDH18, GPM6A, PCDHA5, IL2, SMTN, CLEC5A, LEMD1, FAM135B, DOK6, COL4A4, LIPI, INSYN1, PSAPL1, DCSTAMP, MITF, MESP1, AKAP12, MARCHF4, CALD1, PSG4, PNPLA1, MUC3A, CSRNP1, CCDC150, MS4A5, SATL1, SLMAP, CRYGD, TMEM52, TFR2, CDH19, KRT85, HNF4A, CADM2, ALDH1B1, DCAF4L2, LBP, VAX1, SMIM38, ENTPD8, ALPP, RECK, H4C5, IL1RAPL1, SLC22A11, CNTN5, NKX3-2, TAC3, RGS2, PCSK1N, ITIH6, RETNLB, VAX2, DLGAP5, TCIM, GJA3, PLPPR4, OBP2B, ADH1B, SLCO6A1, GPR19, TMEM132C, CCDC198, GABRQ, IL31RA, KCNQ5, CCL2, LPO, CAP2, FGL1, PAGE2B, GBP5, PRKN, KIAA1210, CDC45, RHBG, DISP3, STIL, TLL2, TMEM139, MAGEA12, SMCO2, ABCA4, DCLK1, MAGEA6, ZNF488, NHERF4, NR4A3, RARRES1, OSTN, SVIL, XAGE2, CABP7, KIF26B, NBEA, MPZ, PTX3, CFAP251, SOX11, CDC25C, P2RY14, KLK5, CPLX2, SPRR2E, SBK1, SAXO5, SPRR2B, LDLRAD2, DGKB, SMIM45, CSF2, ABCD2, LBX2, NEFL, BTG2, SLC30A10, CFHR4, ENPP6, CALB1, STXBP6, EPHA8, SPRR1A, FOXG1, LRRC15, H2AC21, MAGEB16, RNF182, CAVIN1, MAP7D2, CSTL1, XRCC2, MYZAP, CST5, RFLNA, KLF9, FOS, PCDHA11, PRSS33, CCN5, PLK1, HOXC10, TMPRSS15, HMGA2, MYOM3, GOLGA6L2, TTK, MS4A8, KIF1A, CCR3, SORCS3, PENK, DDN, KRT6A, PRUNE2, PFKFB4, MLIP, SALL4, ZCCHC24, KRT37, GRM4, PLAC9, SKA1, CLC, APELA, MYOZ3, EXO1, MATN2, ASPA, CTCFL, KRT83, GUCA1C, OTX2, ADGRA2, CALHM3, NBPF6, PRIMA1, ALB, RASSF3, KIF18A, CTSE, PNLIPRP3, VSIG1, ENAM, MYOZ2, TCHHL1, IGFL2, SELE, MCIDAS, GRIN3B, SCGB2A2, RCAN2, SLC39A4, FOSL1, CRHBP, CFD, NKX6-1, BRIP1, ST8SIA2, CELF2, BNC2, CYP4F8, PODXL2, SPATA4, CELF5, PPP1R14A, MYBPC1, SLCO1A2, FSD1, LGI1, FSTL5, RYR3, TGM1, ZMYND10, MEX3A, ACTC1, H2BC14, PRR36, HBEGF, TMT1B, TMEM100, NAGS, VCX3A, PPFIA4, WWTR1, LCN1, FNDC1, ONECUT1, GPER1, PLIN4, AOC3, PTH1R, ADAMTSL3, PHGR1, CDH3, ZNF722, CD300LG, ABRA, FAM163B, DTNA, TMEM220, FGF21, HMX1, SMIM24, CASKIN1, SERPINA10, COXFA4L3, TMEM191B, KLHL10, MKX, NCALD, KLHL13, ARID5B, CXCL11, BCHE, GALR1, LHX1, ENTREP1, COL6A5, KLF4, GYS2, ANTXR2, INHBA, ORC6, CLPSL2, MYH2, SH3BGR, LRRN4CL, GLP1R, SULT1E1, MYOM2, WFDC1, KLHL30, ACTA2, MGARP, FAXDC2, FOXB1, SPRR4, PRRG3, HIPK4, EVA1A, RGN, SHH, DCN, CXCL12, NFASC, ASF1B, CDK1, RERGL, SEL1L2, CCNE1, CSAG1, CDCA3, ECRG4, VPREB3, GHR, TBX10, GFRA2, CLPSL1, IL36G, C21orf58, NEXN, CBS, PLPP4, CYP3A43, H2BC7, FLNA, CCN2, MAFF, SOHLH1, ADGRD2, SYCP2, CHRND, CYP11A1, TIPE3, FGFR1, HKDC1, SERPINA4, FBN2, SORBS1, ADAM2, COL7A1, TNFRSF13B, FAM25A, RGR, HRG, FAIM2, DMBX1, ITIH5, PITX2, OSBPL10, PRDM6, BARX1, ELAVL2, ITPR1, PALM3, CSAG2, TSACC, ZEB1, NRCAM, MAGEA4, APOLD1, CDO1, KASH5, COX7B2, GATA5, SSTR1, DLX4, GDF10, CALML5, DPPA2, GPAT2, FBLN5, H3C1, SFTA2, H2BC11, MCAM, SCUBE1, TSHZ3, PRKG1, FCER1A, DCDC1, TMEM132A, VIL1, DAPL1, KLHL33, EPHA6, FYCO1, AMTN, SPAG5, NACC2, ITGA5, GNAT3, UGT2A3, PLSCR4, TRIM17, IFNK, ERVH48-1, RD3L, IFITM5, UHRF1, IFNB1, FGB, PLCD4, HMMR, RXFP3, CDK5R2, SORCS1, SPRR1B, SORBS2, ZNF716, NPIPB15, MAGED4B, PTGFR, PPP4R4, HOXC4, DUSP2, DRC7, DDR2, CYBRD1, PTGDS, LMO3, FHL5, H2AC18, MAGEC2, C10orf67, GNAZ, LIPK, ADAM18, ZNF730, SIM2, RELN, HMX2, CLIC4, HOXC9, MAP3K20, SOX5, TEX19, RBPMS2, C5orf46, TPSAB1, LMX1B, PDK4, DEFB126, ZG16, KY, MAGEA8, H1-5, PIMREG, MT1A, KCNJ6, SOBP, ANGPTL1, CLDN2, MFAP5, CATSPERQ, MEOX1, CCNA1, FANCA, IBSP, H3C3, PLP1, TMEM63C, PRDM9, LGALS7, ADGRG7, KCNQ4, TLX1, SERPINA6, RASL12, TH, CHAC1, NCAPH, SEPTIN3, KCNG1, SERPINB11, CGNL1, DNMT3B, MAGEC1, DMGDH, JAM3, DIXDC1, IER5L, MMP8, ONECUT2, GREM2, DSTN, STRIP2, MTFR2, TPSD1, PAGE1, AKAP6, H2BC8, PNPLA3, PRKAA2, HP, KLK2, GPR42, JUN, MUC16, MYH11, BLACAT1, DCAF8L2, CLEC3A, ARL14EPL, PMP2, MMP11, JCAD, JPH2, EGR2, MROH2B, KCNA1, KRTAP4-1, KCNIP4, NTNG1, CPZ, AFF3, HOXC6, LHX9, AQP12A, CD34, MMP20, NPIPA2, SLC47A2, SPANXB1, CCNP, RCVRN, AURKB, SPP1, FEZF1, TCF21, ULBP2, INMT, CACNG4, C22orf42, PPP1R1A, AARD, RGS20, GABRG1, OR1J4, STRIT1, TPPP, PPP4R3C, RTN4R, MYH3, FXYD6, DSCAML1, KRTAP3-1, ANGPTL7, TRIM10, CATSPER1, SPATA21, ABCA8, ASPM, SLC13A5, STARD13, PHYHIP, CLSPN, EMP1, RIPPLY3, TAGLN, MYEOV, GADD45B, KIF4A, TCEAL2, FILIP1, B3GALT2, C1QTNF6, HTR2A, ANLN, MT1G, RGS22, ACSM5, SMIM36, ADGRD1, KLK10, SOST, MELK, TMPRSS11F, RUMY3, GPR78, FGF9, SPRR2F, MUCL1, ALKAL2, PIWIL1, CACNB2, H3C8, AQP1, PRSS1, LGI4, WDR49, PCOLCE2, CYP2C9, HSPB6, TCN1, CSAG3, CHIA, TNXB, KNG1, SLC15A1, NMRK2, SOCS3, SPEM2, HLF, SMKR1, CDC6, TMEM278, DSG1, HOXB9, STK31, LAMP5, IFNL2, NCAM1, KRTDAP, HTR1B, MYL10, DUSP5, CILP, CCDC69, GNG13, ZBBX, IQGAP3, NPW, PRSS56, ELN, SFRP5, PKIG, DAW1, OR7A5, LPP, ACTBL2, ABCC8, CLDN5, IGF2BP3, NTF3, FOSB, INHA, MAGEE2, TSPAN2, HAVCR1, CFAP77, LGR5, SIM1, SGO1, ZNF114, SCN2B, GABBR2, NBPF4, PSD, NAP1L2, HTR2C, PTGER3, CXCL13, SKA3, PSG8, CACNB4, RAI2, ESM1, CYP2B6, GRAMD2A, H2AC11, NEXMIF, ZNF560, NR3C2, ABI3BP, FTHL17, DUSP1, AQP12B, S100A8, CCDC141, PRC1, GPR158, TCF24, CBX2, H2BW2, GSTA2, TBX4, IYD, CSDC2, CYP27B1, LCN15, CKAP2L, SPDYC, MKRN3, HSPA2, MMP27, CLDN24, PDE5A, UCN2, RAC3, KCNK13, SPON1, KLC3, KCNA2, CPNE6, PPDPFL, NDNF, NOVA1, CBX7, LTBP4, MYRIP, SH2D5, NPY4R2, COL11A1, IFI27, GRM3, IL38, LMCD1, S100A7A, KRT81, GAGE2A, ANO5, EME1, SMTNL1, PAGE2, ASB10, KCNK3, MFAP4, CXCL5, RAB23, TMEM145, ECEL1, FGF10, CDX2, SPEG, CST2, SLITRK3, H3C12, PLAU, OR56A3, ADARB1, TEX13C, H2BW1, TAS2R1, C11orf86, SLCO1B3, TACR3, MRGPRF, KCNH2, FBLN2, EBF2, REG1A, CGA, PDE1A, TMEM108, GRIK5, HOXB6, DLX6, ATP4A, HAND1, FGA, DNASE2B, KPLCE, LRAT, C3orf70, ITGA7, FAM180A, MATN3, NR5A1, LRP2, INHBE, SSC5D, TBC1D3F, RCAN1, CASQ2, PANX3, BNC1, OR2AT4, ALPG, LOC102724197, KISS1, VGF, FHL1, PODN, TRPA1, FER1L6, PID1, ZIC4, KRT13, CT45A10, CPED1, FGL2, CCDC136, RNASE10, OTOP3, MEP1A, DAAM2, LYVE1, GGTLC3, ITGA1, HOXC13, CELSR3, APBB1, NEGR1, IRAG1, CH25H, ZNF695, MYO3A, AKR1B15, CBLN1, SHISA3, ANKUB1, H1-2, H2BC13, RUMY2, SMOC2, UGT2B17, EDNRA, CREB5, FAT4, AOX1, SEMA3E, CLEC12A, NLRP7, GPIHBP1, SHISAL1, FOXE3, PCSK2, SPRR2A, PKLR, OR7C1, PDE2A, CKB, TBX20, IRX4, FAXC, CFL2, EVX2, HOXC12, GABRG2, ZFHX4, RNF112, CPA3, KCND3, SLCO1B1, CRISPLD2, LMX1A, DCHS1, KRT3, SERPINB7, TLCD3B, RFPL2, DCHS2, MYRFL, LDB3, SULT4A1, RAX, MAST1, KRTAP2-3, AKR1C4, CGB5, PDZRN4, IZUMO2, LIFR, BDKRB1, LCE1F, DPRX, ACTA1, JAM2, TMEM270, MSI1, PLA2G2F, ISG15, ITGA8, CAMK2A, MMP1, GJB7, LAMC2, ZNF536, ADAMTS1, SLC28A2, ACTG2, SOX17, PRSS41, SRD5A2, AADACL4, RYR2, FOXH1, OTC, HJURP, BAG2, STAB2, OR51B5, CADM3, PLPP3, CHRM2, CMTM5, CFAP299, PPY, TRIM71, SEMG1, SLC25A25, SMC1B, DBX2, RIC3, KRT77, GTSF1, PRR11, RANBP3L, SLC12A8, DRD5, MORN5, SLC24A2, ATP6V1B1, PYGM, GRIK3, NT5DC3, PRR20G, CCNB2, PAX8, SLC25A23, FBXO32, H3C10, BTG4, SAA2, MAS1L, BEST3, CAVIN2, MUC17, EPYC, TMEM151A, CNN1, ACACB, SYNPO2, TPX2, TPSG1, RBP3, KLHL35, OTP, FGF13, PDZK1, GSN, TROAP, KRT34, GPC2, NHLH2, MYBL2, DES, IER3, LMOD1, SGCA, PRKCB, FGF16, PCARE, PCDHA9, LRRC31, SHISA2, HSPB8, KCNS2, KCNMB1, ADCYAP1R1, FAM47C, NGB, KRT33B, DMD, TMSB15A, RNASE7, FOXN4, KLHL41, LCN10, GBX1, CCDC166, PIWIL3, SBSPON, CPXM2, DDX53, SCN7A, TLN1, MAGEA1, KRT38, ZNF728, METTL24, SLC30A2, SHISA6, ORM1, KRT84, SDR9C7, IGF2, RASL11A, RSPO3, KCNMA1, WNT3, OGN, A1CF, CDX1, H2AC16, RBFOX3, MYCN, PABPC5, H2BC26, HSPB7, TPSB2, GUCA2B, SRPX, FOXF1, DENND2A, SFTPC, LRRK2, RAET1L, TMEM52B, ACTL8, TSLP, KIF18B, MAPK15, DIO1, SYNPR, ATP1A3, EPHB1, LYZL6, OR9K2, MOGAT3, PTH2R, HOXC11, H2AC17, CNFN, CASP14, CGB8, TAT, GATA6, ZFPM2, LIN28A, DNAJB5, RNF180, VSTM4, HPDL, CHD5, AMBP, CDKN2A, PRSS35, PLEKHG4B, MTNR1B, EMX1, IGF2BP2, TERT, OLFM1, FOLR1, NCAPG, FNBP1, NFIX, AHSG, PIP, ZIC1, PER2, FOXD1, FABP12, SLC24A3, SUPT20HL2, MEDAG, OLR1, ADCYAP1, MMP9, KLK4, CAMK2N2, GC, FGF19, GABRR3, RLN2, CNTN1, CFAP47, TPM2, KCNA5, DMRT1, KREMEN2, COMP, BPIFC, EGR1, MAPK8IP2, OMD, KBTBD13, WNT7A, TBR1, HOXB8, CCDC27, PSG2, SYT12, JAZF1, FOXP2, ADAMTS4, WFDC12, KLK6, SCRG1, ITLN1, PGR, CRYBA2, NAA11, SLC23A3, CNTN4, NKX2-8, CT55, RUMY4, STAC, TNS2, COL19A1, CD200R1L, TM4SF4, NECAB1, TNNT1, PALLD, MYLK2, FANCD2OS, LIMS2, CMA1, PTPRN, LRRC14B, PDIA2, CGREF1, NIBAN1, MIA, C19orf67, ODAD2, ADRA1A, MEST, FGF11, ATF3, C1orf105, GAL, COL10A1, CNTNAP2, PDE4D, GPR149, NPAS4, RDH8, SPRR2D, BEST2, FAM107A, PAX1, S100A7, NKX1-2, HIF3A, ZIC2, POPDC1, TSHB, HAAO, DLG2, H3C11, ITM2A, ARID5A, ELANE, SLC15A5, COL21A1, IL36RN, PABPC1L, KLHDC7B, FABP1, FABP7, PTGS1, CRP, ELOVL3, ASB5, HPSE2, CCDC60, SLC5A1, TPM1, PTGIS, CDH16, SLC35D3, GRIN2D, SCN11A, MAMDC2, KCNN2, EEF1A2, MAOB, PDE1C, PRR5-ARHGAP8, NT5DC4, E2F7, FCN2, CDT1, VCX3B, NKAIN4, IGF2BP1, LMOD3, CSF3, LKAAEAR1, SLC7A3, KLK7, COL4A6, TDO2, PER1, STON1, TK1, ZAR1L, CACNG1, ZFP36, EN1, DGKG, MEOX2, DRAXIN, TMPRSS3, KRT9, PI3, IGSF23, GFY, KPRP, SLC22A31, ADAMTS8, GHRHR, DPT, ZAN, FGF2, APLN, H3C7, NTRK3, PCP2, TM4SF19, TSPEAR, GNG7, MCM10, HDAC4, ZIC5, SEMG2, FXYD4, MSRB3, PAMR1, MAGEB2, FGG, CDCA2, SYT13, CAPSL, C2CD4B, LIPG, NEUROG2, WIF1, NKX2-5, ABCA12, DYNC1I1, TCEAL6, PRR9, MYH4, ANKRD34B, SYNC, CDH15, CXCR2, CLCA4, NFIL3, GEM, MNX1, SCN4B, NXPH3, B4GALNT4, VIT, MAP1A, OR8A1, DKK2, NRXN2, DPYSL3, ASIC5, BHMT2, SYNGR4, RBMS3, NKAPL, FZD7, SPEF1, H2AC13, INA, TRIML1, ADGRB3, PEG3, AQP2, DSC1, CPEB1, ATP6V0A4, NEURL3, SLC51B, TGFB1I1, FSHR, ZEB2, OR8D1, CENPA, CLDN6, H2BC18, RNF186, TTLL7, LCN6, ALOX12B, PKMYT1, ESX1, KCNS1, LCE1E, IL13, NR4A1, TREM2, ARHGAP11B, RSPO4, CSGALNACT1, SOX10, SRL, TM4SF5, KLF14, S1PR5, HAS1, DEPDC1B, SLCO4C1, IGFL1, STRA8, SETBP1, TMEM213, GALNT17, GPR15, RAMP1, TENM2, HSD17B6, QRFPR, GPR17, HPGDS, RUMY1, NXPH1, SP8, PSG1, TMEM82, NAP1L3, SCARA5, TSPAN18, LEPR, TMEFF2, CASP5, TRIM63, MASP1, LRFN5, CFAP74, SCYGR4, LRRC3B, CPA6, PDE4B, CXCL9, DMRT2, H2BC5, EML1, ACKR1, H2BC17, SEPTIN14, KCNA7, H1-4, TNNI3, ADGRG4, ADRA1D, PAEP, C7, ARHGAP24, KANK4, ARSF, AUNIP, MUC22, IGFL4, GYPC, RGS5, KANK2, ORC1, IFNL3, ROR1, PRSS2, DMPK, PELI2, NAT16, IGSF9, DCT, C11orf96, H2BC4, TCEAL7, SLC38A4, IGSF9B, SLIT2, KRT79, PSD2, HMCN2, CRYM, HAGHL, CNIH2, ABCB5, HDGFL1, BMX, PTGES3L, MAGEA11, RXRG, CNNM1, RNF122, PRLHR, AURKA, IGSF10, MYOM1, CTSG, TMOD1, SYNE1, HSD17B1, A2M, PDZRN3, ARC, GAST, KRT12, TAFA3, ANXA6, LBHD2, STARD9, H4C1, NKX2-1, SVEP1, FBXL22, KLF2, SERPINA1, PRAME, TRPC4, PTPRR, EPM2A, KLK8, ENKUR, TOP2A, HEPHL1, RERG, BPIFA2, STON1-GTF2A1L, DLL3, BOC, ITGB1BP2, TRIML2, THSD4, SLC2A2, CHAT, KLHL40, H2AC12, IGFBP1, TACR1, TRARG1, RDH16, PAX2, SERPINA12, TMEFF1, DNASE1L2, KIF12, COL14A1, C1QTNF9, BECN2, CCN4, SCGB3A2, LONRF2, MAB21L2, ADCY5, IDO1, METTL21C, FOXI3, NTMT2, RHOB, PAX6, SALL3, HSD3B1, H4C9, DNAJB13, ARID3C, MMP10, KRT75, TLE6, GSTM5, LRCH2, PNMT, PDZK1IP1, RSPO2, PLCL1, SGCG, IL36B, HBQ1, B3GNT4, MUC2, FBXW12, MUSK, CCN1, FGF7, PNMA5, XPNPEP2, CYP26A1, ZWINT, ITGA9, KRT14, PRAC1, CTNNA3, LBX1, MSLN, PLPPR3, H1-3, GPRIN1, LIPM, BDNF, HOXB5, GNAL, GBX2, CLEC2L, PYDC1, TUB, CCK, TP53INP2, ADAM33, SAMD4A, MYL9, CEACAM5, TM4SF20, ANKS1B, HEPH, ADRB3, VEGFD, HABP2, CCDC80, MXRA7, C11orf98, NXPH2, OTOF, CLPS, RECQL4, KRT71, ASB2, SLC1A6, SLC34A2, GABRA4, ACTN2, ULBP1, MT1H, C14orf180, B4GALNT2, MARCHF10, NLRP10, IL17A, F10, H4C12, MYADM, SLC8A3, ENPP3, HDC, PDZD4, MYOC, EPHA3, UBE2C, VIPR2, CLDN9, TGFBR3, HOXC5, RHAG, KCTD8, LHB, CD164L2, KHDRBS2, FOXL2, RNASEH2A, RTBDN, HS3ST3A1, CCR6, CCDC178, CYP1A1, MS4A2, SLC8A2, KCNV1, TRPC3, IL6, PRRT1B, ANGPTL5, CST1, AGTR1, LAMA2, RORB, GPR26, HSPG2, GRIN1, COLEC12, POPDC2, SAPCD1, ACOD1, ADCY2, ITPKB, CRYAB, HAO1, NLGN1, MICU3, KCNJ4, TRIP13, PRELP, RUNDC3B, VEPH1, MYPN, TFF2, CIMAP1C, PYCR1, RDM1, LHX2, GRP, FAT3, EGR3, CTSV, GFRA1, CST6, ERVV-2, RBM24, IGDCC3, REEP1, NICOL1, POLQ, C4orf54, CDH12, TMEM74B, TMEM252, PGM5, SMPX, STUM, VCX, NTS, GINS1, LIN28B, RTL5, CTAG2, CDON, CNGA3, SLC2A4, PRSS8, ERVMER34-1, ANKRD29, SGCD, OBP2A, PDX1, KIF2C, VSX1, DNAJB4, ROPN1, RLBP1, TMEM35A, FBXL7, SNTG2, PPP1R12B, RHPN1, DLX2, MAGEA3, TDRD5, KCNE4, MAGEA9, LAMC3, CACNA1B, DCAF12L1, MMP13, C1QL4, NKX2-2, SEPTIN5, UNC13C, TUBB8, ATP1A2, BDKRB2, ETV4, CXCL2, GREP1, KLK13, RAPSN, TTR, ZNF492, H2BC3, SCUBE3, GAS7, EFNA2, CRLF2, TGM5, PSG5, SLC10A4, MYO18B, PLA2G5, NKX2-3, P2RX1, SIGLEC5, TACR2, GCSAML, UCP1, H3C2, TESMIN, EPS8L3, SLC6A19, GCNT3, FAM180B, CA9, MYOD1, KIF20A, NFIA, LHX3, USP2, ATP6V0D2, ABCC9, C19orf84, CKM, KRT16, ZBTB16, COX7A1, H2AC25, HAND2, ATP1B2, LRRN4, SLC45A2, H2BC6, PKDCC, TAGLN3, SAPCD2, HHIP, MRLN, NKX6-3, ABCA9, ADAMTS20, DACT3, SERTM1, SNCB, KRT31, CHRM3, ROS1, PNMA6E, POU3F3, CGB3, DMRTA2, ISX, THBS1, MAPT, FAM111B, FCRLB, PRDM13, APOA5, MUC21, BMP5, SFRP1, ACOX2, SLC5A5, STPG3, PSG9, NUF2, RAD54L, GNG4, FGF6, ODAPH, CKMT2, MMRN1, NRXN1, CDC20B, GPRASP1, CXCL10, SSX1, TMEM191C, SAGE1, TEDC2, CNGB3, ATP12A, KLK3, CIROP, IFNL1, ARHGAP6, STOML3, GUCA2A, NXPH4, GLP2R, MAPK4, ZNF729, RAB9B, POU4F1, CPB2, RSPO1, KIAA0408, KISS1R, ARX, KLF17, NHSL2, FAM133A, H2BC10, FOXD3, ASTL, PLCB4, CCDC194, ANKRD33, KIFC1, PCP4, RUNX1T1, MRGPRX3, CUZD1, GREB1L, H2AC4, OLFML1, SLIT3, PCDH9, TMPRSS11E, DMRT3, TBX5, SLC28A3, PRSS21, SLC6A2, ESR1, CSRP1, ACKR2, TUBA3C, CDC20, MS4A15, GIP, EPHA5, KCNB1, FAM181A, NEK2, CPN2, LRRC2, ABCG8, CLEC3B, DLX1, ZFP42, CYP8B1, MYOCD, FOXL2NB, MAGEB17, MTURN, ZNF556, XKR4, H2AC19, TUBB3, RASGRP2, FERMT2, C10orf62, DUSP9, XKR7, FOXA2, EN2, CHIT1, MELTF, SLURP1, C6orf15, APOH, SPRR2G, EDDM3A, ZPLD1, SLC39A5, H2BC9, LCT, HMGCLL1, CACNA2D1, TAS2R38, CHRNA9, TEX55, MYLK, OR2J3, PARD3B, CYP1A2, PPM1L, KCNK2, CLIP3, C1QTNF7, ANK2, PCSK9, GPBAR1, RSAD2, FAM171A2, CIDEC, CACNA1C, PSORS1C2, SEC14L4, SLC8A1, OTX1, APOC3, TIPARP, H4C2, PRICKLE2, CRH, CHRNA1, FLNC, UPK2, SUPT20HL1, SPRR5, UGT2B4, SYPL2, ARHGAP20, PSG3, KLRB1, IGFL3, MAP1B, KRT39, NR4A2, C16orf89, MTTP, BMERB1, PDLIM3, C1QTNF2, TBX1, OR56B2, CHRDL1, C8orf88, CRB2
